Paper: PMC9203933 (part 3 of 5)
Source: Rummagene, which extracts columns of genes from supplementary tables. Genes are given as human symbols even where the study used another organism, and not in the table's order.

Column: NIHMS1794783-supplement-Supplementary_Data_7.xlsx-Bulk_caQTL-Unnamed_38
Genes (881): ABAT, ABCA7, ABCC1, ABHD2, ABI3BP, ABR, ACACB, ACKR3, ACOT11, ACTB, ACTL7B, ACTR3C, ADA2, ADAM33, ADAMTS10, ADAMTS12, ADAMTS2, ADAMTS3, ADAMTS9, ADAMTSL4, ADAP1, ADCY3, ADGRF5, ADI1, ADORA2B, AFAP1L1, AGMAT, AGPAT1, AGR3, AK3, AK4, AKAP13, ALCAM, ALG1L2, ALLC, AMBP, ANGPT2, ANK2, ANKRD46, ANKRD62, ANO1, ANXA3, APH1B, APIP, APOL4, APOL6, ARGLU1, ARHGAP17, ARHGAP22, ARHGAP23, ARHGAP45, ARID1B, ARSG, ASB1, ASB13, ASPDH, ATG10, ATP5F1A, ATP5PO, B3GNT2, BACC1, BANF2, BAZ2B, BBS10, BCKDHA, BCL11B, BCL2, BEGAIN, BICD1, BIN1, BLZF1, BMAL1, BMAL2, BMP1, BSG, C11orf24, C18orf63, C1QTNF3, C1QTNF9B, C2orf76, C8orf33, CA5A, CALD1, CALML6, CAND2, CAP1, CAPN9, CAPZB, CARMIL1, CASP8, CASQ2, CBL, CBS, CBY3, CCDC110, CCDC122, CCDC30, CCDC71L, CCDC9, CCDC90B, CCL2, CCL3L1, CCL4L2, CCN5, CCN6, CCS, CD151, CD248, CD300A, CD36, CD5, CD7, CD9, CDC25A, CDC42EP4, CDCA7, CDCP1, CDK5R1, CDON, CDYL, CEP131, CEPT1, CERK, CES4A, CFAP206, CFAP251, CFAP46, CFDP1, CGNL1, CHD4, CHODL, CHPT1, CHRAC1, CHRNA5, CHST11, CHST3, CIB1, CIB4, CIMIP6, CIZ1, CKB, CLCNKA, CLDN1, CLDN20, CLEC18A, CLMP, CLRN3, CLSTN1, CMC2, CMKLR1, CMTM7, CNDP2, CNOT8, CNR1, COL23A1, COL24A1, COL6A2, COL6A3, COL8A1, COPRS, COTL1, COX11, COX20, CPNE2, CPSF4L, CPT1A, CRCP, CRELD2, CRK, CROCC, CSDC2, CSF1R, CSF2, CSNK2A3, CSPG4, CTSB, CTTN, CUBN, CXCL13, CXCR4, CYB5B, CYB5D2, CYB5R3, CYFIP1, CYP26A1, CYP2F1, CYP4F11, CYP4V2, CYP4X1, CYREN, DAP, DAZAP2, DBI, DCAKD, DCBLD1, DCTD, DCUN1D4, DDO, DDX43, DGCR2, DGCR6L, DHFR, DHRS3, DHRS4, DIP2C, DMTN, DNAAF3, DNAH7, DNAJC15, DNAJC17, DNAJC18, DNM1L, DOCK10, DOCK9, DPY19L2, DRAM1, DRD5, DTNB, DUSP1, DYNC1LI1, ECE1, ECRG4, EHD2, EIF2AK1, EML2, ENGASE, ENOSF1, ENPP1, ENPP6, EPS15L1, ERG, ERG28, ERICH1, ERLN, EVA1C, EXTL3, F10, F13A1, F3, FAM107B, FAM110C, FAM117B, FAM135B, FAM171A1, FAM193B, FAM234B, FAM43A, FAM76B, FANCA, FAR2, FAT1, FAT3, FBP2, FBXO15, FBXO27, FCAR, FCGR3B, FCHO1, FDFT1, FEZ2, FGF1, FGF14, FGF7, FGFBP3, FGFRL1, FHOD3, FLT1, FMOD, FN3KRP, FNDC9, FOXC1, FOXJ2, FPGS, FRMD3, FRMD4A, FTO, FURIN, GABRB3, GAD1, GADD45B, GALNT12, GALNT18, GALNT7, GATA4, GBE1, GBP2, GCOM1, GDI2, GFOD1, GFUS, GLB1L3, GLIPR1, GLS, GM2A, GMPPB, GNA12, GNA15, GNB1, GNG7, GNRH2, GOLGA8A, GPATCH2L, GPD2, GPHRB, GPIHBP1, GPR135, GPR146, GPR20, GPR63, GPX4, GRAMD4, GRIFIN, GRIK4, GRIN2A, GSAP, GSDMD, GSDME, GSE1, GSTP1, GSTT2B, GTF2IRD1, GTF3A, H4C8, HACD3, HACE1, HCAR2, HEATR5A, HEPHL1, HFE, HFM1, HHAT, HHATL, HLA-A, HLA-B, HLA-C, HLA-DOA, HLA-DPA1, HLA-DPB1, HLA-DQA1, HLA-DQB1, HLA-DRB1, HLA-E, HLA-F, HNRNPA1L2, HOOK2, HOPX, HP1BP3, HRH4, HS3ST6, HSPA12A, HSPB7, HTR1B, IER2, IFFO1, IFITM2, IFITM3, IKZF1, IL15RA, IL27RA, IMPA2, INCENP, INO80C, INO80D, INPP5A, INSR, IP6K3, IQCN, IRF2BP1, IRF6, IRGM, IRX1, ISG20, ITGA6, ITGBL1, ITIH5, JMJD1C, JPH2, JUND, KANK1, KANSL1, KAT2B, KBTBD12, KCNAB2, KCNB1, KCNC4, KCNMA1, KDM4B, KDM4C, KHDRBS3, KHNYN, KIAA1671, KIF20B, KIF25, KIF2A, KIR2DL4, KLHL29, KRT20, KRT71, KRT78, KRT80, LAMA1, LARGE1, LARGE2, LCN12, LDB3, LDHC, LEPROTL1, LGR6, LHX2, LIMS2, LIPC, LITAF, LMNB1, LPAR1, LPIN2, LRP12, LRRC27, LRRC37A, LRRC61, LRRC8D, LRRFIP1, LRRN1, LSM3, LTBP1, LTBP2, LTBP4, LTF, LYZL1, LYZL2, MAD1L1, MAF, MAN2A1, MAP2, MAP3K1, MAP3K7CL, MAP3K8, MAPK9, MAPKAP1, MBL2, MC2R, MCPH1, MED21, MEF2D, METRNL, MFN2, MFSD12, MGAT5, MICAL2, MICB, MMP17, MMP2, MMP20, MMP24OS, MOB2, MOCS1, MPV17L, MPZL1, MRAS, MRGPRD, MRI1, MRLN, MROH9, MRPL41, MSH3, MSX2, MTA2, MTBP, MTFR1, MTHFD2, MTHFS, MYO15B, MYO18A, MYRF, NAAA, NAPG, NAPRT, NAXD, NBPF1, NBPF26, NBPF3, NCF2, NCK2, NDRG2, NDUFB5, NDUFS5, NEDD9, NEU4, NFE2L3, NFIB, NFIC, NFX1, NGF, NINJ1, NKX1-1, NKX3-1, NLRP1, NMBR, NMUR1, NNMT, NOP56, NOPCHAP1, NPY2R, NQO2, NRN1, NRP1, NSUN6, NTM, NTSR1, NUDT5, NUP160, NXPH1, OAS2, OMA1, OR1D5, OR4C6, OR51B6, OR5H15, OR8D2, ORC5, ORC6, ORM2, OSBPL2, OSBPL5, OSGIN1, OTUB2, OVCH1, OXTR, P2RX1, PACSIN2, PAG1, PALM2AKAP2, PAX8, PCBP3, PCSK5, PCYOX1L, PDE7B, PDGFA, PDGFRL, PDLIM1, PEG3, PEX14, PFKP, PGAP6, PGM2, PGM2L1, PHLDA2, PHLDB1, PHLDB2, PHYKPL, PIAS1, PIGP, PIK3CG, PLA2G5, PLA2R1, PLAAT3, PLAC9, PLB1, PLCE1, PLCG2, PLEC, PLEKHG6, PLEKHM2, PLEKHO2, PLXNA1, PMP22, PNMA8A, PNMA8B, PNPLA3, POMZP3, POT1, PPFIBP2, PPIF, PPP1R15B, PPP1R18, PPP3R1, PPP4R4, PPP6R1, PPT1, PRDM7, PRKACB, PRKAG2, PRKAR1B, PROKR1, PRORP, PRPF18, PRPF40A, PRRC2B, PRSS36, PSMB1, PSMB9, PSMC3, PSMD3, PTGDR, PTGS1, PTH, PTPA, PTPRE, PTPRF, PTPRO, PTPRS, PTRHD1, PUM1, PUS1, QTRT1, RAB11FIP4, RAB39A, RAB40C, RAC3, RAI14, RAMP1, RARB, RASSF2, RASSF5, RBFOX1, RBM20, RCAN2, RDH13, RDH14, REG3G, RET, RGL4, RGS14, RGS6, RHEX, RHOT2, RHOU, RIN3, RIPK3, RLBP1, RNF213, RNLS, ROPN1B, ROR2, RPH3AL, RPL26L1, RPTN, RRAS2, RRP7A, RSPH4A, RSRC2, RSRP1, RSU1, RUFY4, RYBP, RYR1, S100A14, SAA2, SAMD13, SAMHD1, SARDH, SASH1, SCARA5, SCG2, SCHIP1, SCIMP, SCN4A, SDC1, SDK1, SDK2, SEMA5B, SERHL2, SERPINE1, SERPINF1, SETDB1, SF3A3, SFT2D3, SFTPD, SH2D6, SH3BP5, SH3TC1, SHF, SHISAL1, SIGLEC14, SIPA1L1, SLC10A7, SLC13A1, SLC15A2, SLC16A14, SLC19A1, SLC1A7, SLC22A16, SLC22A31, SLC22A5, SLC25A24, SLC25A26, SLC2A14, SLC2A8, SLC35E4, SLC36A3, SLC39A12, SLC43A2, SLC45A3, SLC46A2, SLC4A7, SLC66A2, SLC7A13, SLC7A7, SLCO3A1, SLFN5, SMAD3, SMAD6, SMAP1, SMC3, SMCO1, SMIM26, SMIM3, SMNDC1, SNCG, SNX8, SOAT2, SORBS2, SORBS3, SOX18, SOX8, SPATA13, SPATA22, SPATA33, SPATC1L, SPHK1, SPMIP3, SPRED2, SPSB1, SPTBN1, SSBP1, SSX2IP, ST3GAL6, ST8SIA1, STAB2, STAP2, STC1, STK11, STK32B, STMN2, STN1, STPG4, STT3B, STUM, STX2, STXBP4, STYXL1, SUGCT, SULF2, SULT4A1, SUSD2, SUSD3, SYCE3, SYMPK, SYNDIG1L, SYNJ2, SYPL1, SYTL3, TACSTD2, TAF1B, TAF1C, TANK, TARS2, TAS2R50, TASP1, TBATA, TBC1D3G, TBCD, TBXA2R, TC2N, TCF4, TCIM, TESC, TEX44, TEX51, TG, THBS2, THNSL2, THOC1, THSD7A, TIPE3, TJP2, TLCD1, TLE3, TLE4, TM4SF1, TMC7, TMEM120B, TMEM17, TMEM170B, TMEM242, TMEM259, TMEM270, TMEM52B, TMEM63A, TMEM70, TMEM86A, TMT1A, TMTC1, TNS1, TOB1, TOR1AIP1, TP53INP2, TPPP, TRABD, TRAK1, TRDMT1, TREH, TREML4, TRHDE, TRIM47, TRMT44, TSKU, TSN, TSNARE1, TSPAN9, TTC7B, TUBB2A, TUSC1, TVP23B, TXK, TXNDC2, UCP2, UGT2A3, UMPS, UNC5C, UPK3B, UQCRHL, URAD, URB2, USP2, USP3, UTS2B, UTS2R, UXS1, VASH1, VEGFC, VGLL4, VIPR1, VSIR, WASF3, WASHC2A, WDR31, WHAMM, WIPI2, WSB1, WWOX, XIRP2, XXYLT1, XYLT1, YBEY, YEATS4, YWHAQ, ZAN, ZBTB10, ZBTB46, ZBTB5, ZBTB9, ZCCHC3, ZDHHC11B, ZFP30, ZFP36L2, ZFYVE28, ZNF251, ZNF257, ZNF32, ZNF331, ZNF429, ZNF443, ZNF468, ZNF486, ZNF496, ZNF506, ZNF525, ZNF57, ZNF574, ZNF600, ZNF628, ZNF697, ZNF730, ZNF732, ZNF79, ZNF83, ZNF845, ZNG1A, ZP3, ZSCAN10, ZSCAN20

Column: NIHMS1794783-supplement-Supplementary_Data_4.xlsx-Differential_promoters-Unnamed_8
Caption: peaks (5,681 upregulated and 2,121 downregulated) between cells annotated as fibromyocytes vs. traditional/differentiated SMCs (**Supplementary Data 4**)  Supplementary Data 4. Differentially accessible regulatory elements and functional annotation between traditional smooth muscle cells and fibromyocytes
Genes (247): ABCA5, ABCA9, ACSF2, ACTA1, ACTC1, ADRA2C, ADRB1, AMT, ANK3, ANKRD1, ANKRD10, ANKRD33, ANKRD33B, ANKRD35, AQP7, ARHGAP29, ASB16, ASPG, ATP1A2, ATP6V0A1, B3GNT7, BABAM2, BICRAL, BLOC1S1, BOK, BRINP1, C11orf91, C14orf180, C5orf46, CACNA2D3, CAMK2G, CAMK2N1, CASQ1, CCBE1, CCDC63, CCDC68, CCDC88C, CDC42EP5, CEBPA, CELF3, CEMIP, CFH, CFL2, CIBAR1, CLCF1, CLIC6, CLTCL1, CMTM5, CNTN4, COL3A1, COL4A3, COL4A4, CTXN1, CXXC4, DAW1, DIO2, DNAJC5G, DPT, ECM1, ECT2, EEF2, ELK3, EML6, ENC1, ENKUR, ENTREP2, EPHA6, EREG, F2R, F2RL1, FAAH, FAM167B, FAM184A, FBLN2, FLRT2, FST, FXYD5, FZD10, GABRB1, GATA4, GCNT3, GDAP1, GDF15, GLRX, GLRX5, GLTPD2, GOLT1A, GP9, GPBAR1, GPC1, GPSM1, GRAP2, GREB1L, GRIA3, HDAC9, HEXB, HPSE2, HRC, HRH1, IAH1, IFITM10, IGFBP6, IL16, IL1R1, IL32, IL7, INAVA, INHBA, INPP5J, ITGA5, ITGBL1, ITIH3, IZUMO1R, JPH1, KCNF1, KDR, KLHL4, KRT17, KRT7, LAMB1, LARP4, LDB3, LGI1, LRRC10B, LRRN3, LSR, LTC4S, MAP2K6, MAPK1IP1L, MARCKS, MCC, MEGF10, MEGF6, MICAL3, MILR1, MLC1, MMP19, MOG, MOV10, MT2A, MTNAP1, MUSTN1, MXRA8, NFATC2, NHSL2, NPTX2, NREP, OAS1, OAS2, P4HA3, PACSIN3, PBX4, PCDHGA12, PCDHGC5, PCLO, PCP4L1, PDCD1LG2, PDE4D, PDE9A, PDGFRA, PDHB, PDP1, PDX1, PDZK1IP1, PHGDH, PHLDA2, PKHD1L1, PLAT, PLD5, PLEKHG1, PLIN4, PLOD2, PNPLA3, PPFIBP1, PRICKLE2, PRR5-ARHGAP8, PSD3, PTGDS, PTGER2, PTK7, RAD54L2, RALB, RANGAP1, RARRES2, RASL12, RBPMS2, REEP4, RGS6, RPL28, RPS6KB1, RRBP1, SBK3, SCN7A, SDF4, SERP2, SERPINE1, SH3BGRL3, SLC14A1, SLC22A15, SLC27A5, SLC29A2, SLC46A3, SLC8A2, SMIM7, SOST, SPON2, SRL, ST6GALNAC5, STEAP4, STK11, STX11, SULT1C4, SYNC, TACR1, TCEANC, TCF20, THSD7B, TMEM204, TMEM39B, TMEM62, TMEM74, TNFAIP2, TNFAIP6, TNIP1, TOX2, TRABD2A, TRARG1, TRIM54, TRIM69, TRIQK, TRPA1, TRPM4, TSPAN15, TYMP, UCN, UGT1A5, UNC45B, VCAN, VEGFC, VMO1, VMP1, VWA3A, ZNF154, ZNF22, ZNF516, ZNF620, ZSCAN1

Column: NIHMS1794783-supplement-Supplementary_Data_6.xlsx-SMC_caQTLs-Unnamed_37
Caption: our dataset in four major coronary cell types (SMC, macrophages, fibroblasts, and endothelial cells) (**Supplementary Data 6**)  Supplementary Data 6. Chromatin accessibility QTLs within individual coronary artery cell types, calculated using RASQUAL
Genes (1180): ABCA4, ABCC1, ABHD2, ABR, ABRACL, ABTB1, ACADM, ACAT1, ACBD5, ACCS, ACKR3, ACOT11, ACOX3, ACP3, ACSF3, ACTG1, ACTL7B, ACTN4, ACTR5, ACTRT2, ADAM33, ADAMTS2, ADAMTS9, ADAMTSL4, ADAP1, ADAT1, ADCY1, ADCY3, ADCY5, ADGRD1, ADGRF5, ADGRL2, ADI1, ADORA2A, ADRA2C, ADRM1, AFF1, AGMAT, AGTRAP, AHCTF1, AHNAK2, AIFM2, AK4, AKAP12, AKAP13, AKNAD1, AKR1C3, AKR1E2, AKTIP, ALCAM, ALDH1B1, ALLC, AMOTL2, ANGPT2, ANK1, ANK3, ANKEF1, ANKRD2, ANKRD55, ANO1, ANO2, ANO4, ANO5, ANTXR1, ANTXR2, ANXA11, AOPEP, APBA2, APBB2, APMAP, APOA1, APOB, APOL3, APOL6, APOLD1, AQP1, ARFGAP3, ARFGEF1, ARGLU1, ARHGAP15, ARID1B, ARK2C, ARL4D, ARL8B, ARMC9, ARNT2, ARPC5, ARRDC2, ARSJ, ART5, ASAH2B, ASCC3, ASNSD1, ATOH8, ATOSB, ATP10D, ATP11A, ATP2B1, ATP5F1A, ATP5PO, ATP6V1E2, ATP8B4, AXL, B3GNT2, BACC1, BAG5, BASP1, BAZ2B, BCAP29, BCAS3, BCKDHB, BCL2L11, BCL2L14, BEGAIN, BEND6, BEST4, BHLHA9, BICD2, BIN1, BMP1, BRAT1, BRF2, BRI3, BRINP1, BTNL2, C10orf105, C11orf24, C11orf96, C19orf53, C1QTNF7, C22orf15, C2CD4B, C5orf63, C6orf141, C7orf33, CABLES1, CACNG5, CALD1, CALML6, CAMK1D, CAND2, CANT1, CAPG, CAPN2, CAPN9, CAPZA2, CAPZB, CARD11, CARMIL1, CARTPT, CASP8, CASQ2, CATSPERB, CC2D2A, CCDC110, CCDC174, CCDC190, CCDC30, CCDC32, CCDC6, CCDC71L, CCDC8, CCDC81, CCDC83, CCL24, CCN6, CCNT1, CCR1, CD163L1, CD248, CD36, CD9, CDC25A, CDC7, CDCA7L, CDH11, CDH17, CDH19, CDK10, CDK14, CDK2AP2, CDK5R1, CDSN, CEP112, CEP85, CES4A, CFD, CFDP1, CGNL1, CHAC2, CHEK1, CHI3L2, CHMP7, CHODL, CHPT1, CHRAC1, CHRNE, CHST11, CHST3, CIDEA, CIDEB, CIMIP6, CIZ1, CKAP4, CKB, CKMT2, CLDN20, CLEC16A, CLEC18A, CLK4, CLTA, CLTC, CMC2, CMKLR1, CMTM4, CNBD1, CNN2, CNOT8, CNTN5, COA1, COG6, COL14A1, COL24A1, COL4A1, COL4A2, COL4A3, COL6A2, COL6A3, COL8A1, COLQ, COMT, COTL1, COX11, COX14, COX20, CPE, CPNE2, CPNE5, CPQ, CPSF4L, CPT1A, CRCP, CRLF3, CRYAB, CSF1R, CSGALNACT1, CSNK2A3, CTPS1, CTSB, CTSH, CTSO, CUBN, CXCL12, CXCL13, CXCR6, CYB561, CYB5D2, CYB5R3, CYFIP1, CYP27C1, CYP4F11, CYP4V2, CYREN, CYTH1, DAAM1, DAAM2, DAB2IP, DAZAP2, DBX1, DCAF4, DCP2, DCTN6, DDO, DDR2, DDX60L, DELE1, DENND6A, DEPDC1, DGCR2, DGCR6L, DHRS3, DHRS4, DHX35, DIP2C, DLG5, DMAC1, DNAAF2, DNAH7, DNAJC18, DNM1L, DNMBP, DNTTIP2, DOCK10, DOCK9, DOK4, DPEP1, DRC8, DST, DTD1, DTX4, DYNC1LI1, DYNC2LI1, DYSF, EBNA1BP2, EBPL, ECHDC3, ECRG4, EDEM2, EDEM3, EDN1, EDN2, EEPD1, EFCAB13, EFEMP1, EGR2, EIF2AK4, ELMO1, ELOVL7, EMILIN3, EMP2, EMX1, ENPP2, ENPP5, ENPP6, EOGT, EOMES, EPHA2, ERAP1, ERGIC1, ERI1, ERICH1, ESPNL, ESRRB, ESS2, ETNPPL, ETV4, EXT1, EYA2, F3, FADS2, FADS3, FAM107B, FAM133B, FAM167A, FAM181A, FAM193B, FAM234A, FAM234B, FAM240C, FAM50B, FAM76B, FANCA, FAT1, FBH1, FBP2, FBXO27, FBXO32, FDFT1, FEZ2, FGF14, FGF20, FGF6, FGGY, FGL2, FHAD1, FHIP2A, FHL2, FILIP1, FLNB, FN3KRP, FNDC3B, FNDC7, FNDC9, FOXC1, FOXK1, FOXP1, FPR3, FRAS1, FRMD4A, FRY, FSCN1, FUCA1, FURIN, FZD5, GABRB3, GABRR1, GAD1, GALNT12, GALNT15, GALNT18, GALNT7, GALR1, GAPVD1, GARIN6, GAS7, GATB, GBA3, GBP1, GCAT, GFOD1, GFRA2, GJA4, GLI2, GLIS3, GLS, GM2A, GMEB2, GMPS, GNA12, GNAS, GNG12, GPBP1, GPR20, GPR63, GPSM1, GPX4, GRHL1, GRHPR, GRIK2, GRIK4, GRIN2A, GRIP1, GRIP2, GRXCR1, GSAP, GSDMA, GSDMD, GSDME, GSE1, GSTP1, GSTT2B, GTF2B, GUCA1B, GUCY1A1, GXYLT2, H1-2, H4C8, H6PD, HADHA, HASPIN, HDLBP, HEATR5A, HEPHL1, HERPUD1, HFM1, HHAT, HHLA2, HIF3A, HILPDA, HK2, HLA-A, HLA-B, HLA-C, HLA-DOA, HLA-DPA1, HLA-DQA1, HLA-DRB1, HLA-DRB5, HLA-E, HLA-F, HLCS, HNF4G, HNRNPA1L2, HNRNPH3, HOOK2, HOPX, HPSE2, HRH4, HS3ST3A1, HS3ST6, HSD17B13, HSD17B14, HSDL2, HSP90AA1, HSPA9, HSPB7, HTR1B, HTR1E, ICE1, ICOS, ID4, IER5L, IFFO2, IGHMBP2, IGSF5, IL34, IMMT, IMPA2, IMPG2, INF2, ING5, INHBB, INPP1, INPP4A, INPP5A, INSR, IPO5, IRF2BP2, IRX1, ITGA1, ITGA8, ITGBL1, ITIH4, ITPR1, JAK2, JMJD1C, KANK1, KASH5, KAZN, KBTBD2, KCNB1, KCNC4, KCNMA1, KCNS2, KCNS3, KDELR2, KDM4B, KIAA0513, KIAA0930, KIAA1671, KICS2, KIF20B, KIF25, KIF5B, KLF13, KLF15, KLF16, KLF9, KLHL29, KLHL38, KRT78, KRT80, KYAT3, LAMC2, LAPTM5, LARGE1, LARGE2, LATS2, LBH, LDB2, LDB3, LDHC, LDLRAP1, LGALS3, LGMN, LHX2, LIMS2, LITAF, LLGL1, LMNTD1, LRFN5, LRP2, LRPAP1, LRRC14B, LRRC27, LRRC37A, LRRC58, LRRC74B, LRRFIP1, LSM10, LTBP1, LTBP4, LY75, LYPD1, MAD2L1, MAEA, MAEL, MAFF, MAGI1, MAN1C1, MAP4K3, MAPK9, MC2R, MCOLN2, MCPH1, MDGA2, ME3, MED13L, MEF2D, MEIS3, METRNL, METTL27, MFAP2, MGAT1, MGAT5, MGMT, MGST2, MICAL2, MICB, MLF2, MMP16, MMP17, MN1, MOB2, MOCS1, MPP7, MPRIP, MRAP2, MRAS, MRGPRD, MRLN, MRPL35, MRPL41, MRPL51, MSX2, MT1A, MT1X, MTBP, MTFR1, MTHFD2, MTHFR, MTPAP, MXRA7, MYBBP1A, MYL12A, MYMX, MYO1H, MYOF, MYSM1, N4BP2L1, NAA60, NAAA, NAALADL2, NAB1, NAV2, NAXD, NBPF3, NCAPG2, NCF2, NCK2, NCOR2, NDE1, NDUFS5, NDUFS6, NECTIN1, NEK4, NEURL3, NFATC1, NFIB, NFIC, NGF, NHLRC1, NHLRC3, NINJ1, NINJ2, NIPAL1, NIPAL3, NKAIN2, NLGN1, NLRP1, NMUR2, NOA1, NODAL, NOP56, NOPCHAP1, NOX3, NPAS3, NPTX1, NPY2R, NR2C1, NRAP, NRG1, NRP1, NSUN6, NT5C1B, NT5DC2, NT5M, NUDT5, NUDT7, NUP58, NUP88, NUP93, NXPH4, NYAP2, OAS2, OAT, OPALIN, OPN4, OR10D3, OR1D5, OR8B4, OR8D1, OSBPL6, OSGIN1, OSGIN2, OSTF1, OTUB2, OVCH1, OXTR, PALLD, PARD3B, PATE2, PAX8, PBRM1, PBX1, PC, PCBP3, PCDH18, PCSK1, PCYOX1L, PDE11A, PDE7B, PDGFA, PDGFRL, PDIA5, PDIA6, PDK4, PDLIM3, PDXK, PDZK1IP1, PDZRN3, PELI2, PER3, PGBD5, PGM2, PGM2L1, PGS1, PHLDB2, PHPT1, PHTF2, PI15, PIAS1, PIF1, PIGP, PIK3CG, PIK3R1, PIM1, PIMREG, PIWIL4, PKNOX2, PLA2G4F, PLA2G5, PLA2G6, PLA2R1, PLAAT3, PLAC9, PLAUR, PLB1, PLCB4, PLCE1, PLCXD3, PLD4, PLD6, PLEC, PLEK, PLEKHG6, PLEKHO2, PLIN3, PLN, PLOD2, PLPP7, PLXNA1, PLXNA2, PM20D1, PMP22, PNMA2, PNMA8A, PNMA8B, PNO1, PNPLA2, PNRC2, PODNL1, POPDC2, POSTN, POT1, PPA1, PPARGC1B, PPIF, PPP1R16B, PPP1R18, PPP4R2, PPP4R4, PPP6R3, PRDM11, PRDM5, PRKACB, PRKAG2, PRKCA, PRKCE, PROC, PRORP, PRPF18, PRPH2, PRR16, PRR18, PRRC2C, PRSS23, PRSS36, PSCA, PSD4, PSMB9, PSMC3, PSMG1, PSORS1C2, PSRC1, PTEN, PTGDR, PTGIS, PTK2, PTMA, PTPA, PTPN14, PTPRE, PTPRG, PTRHD1, PTTG1IP, PTX3, PUS1, PXDNL, PXYLP1, PYCARD, QPCT, QSOX1, QTRT1, R3HDM2, RAB31, RAB4A, RABEP1, RAI14, RALGDS, RAMP1, RAP1GAP, RAPGEF1, RASD2, RASGRP3, RBFOX1, RBM20, RDH14, RECQL5, RETREG1, REX1BD, RFX8, RGS12, RGS14, RGS5, RHEB, RHO, RHOB, RHOBTB2, RHOF, RIMBP2, RIN3, RLBP1, RNF150, RNF152, RNF223, RNF24, RNLS, ROBO3, ROBO4, ROPN1B, ROR1, RPA3, RPE65, RPGRIP1, RPL26L1, RPRD1A, RPRML, RPS16, RPS6KC1, RPS6KL1, RPTN, RRAS2, RSU1, RTN4, RTN4R, RUFY4, RUNX1, RYBP, RYR1, S100A14, SACK1B, SALL1, SAMD4A, SASH1, SAV1, SBF2, SCARA5, SCARB2, SCARF2, SCMH1, SCN4A, SCP2, SCRN2, SDC1, SDK1, SDK2, SEC22A, SEMA6D, SENP6, SEPTIN10, SEPTIN11, SEPTIN9, SERPINB8, SERPINB9, SERPINF1, SESTD1, SETD9, SFTPD, SGCD, SGCZ, SGSM1, SH2D6, SH3BGR, SH3BP5, SHB, SHF, SHOX2, SHPRH, SIM2, SIPA1L1, SIRT1, SIVA1, SIX2, SKI, SLA, SLC12A4, SLC15A4, SLC16A9, SLC19A1, SLC1A7, SLC20A2, SLC22A11, SLC22A31, SLC25A24, SLC25A26, SLC29A3, SLC2A11, SLC2A8, SLC30A1, SLC35F2, SLC36A3, SLC36A4, SLC41A2, SLC43A2, SLC45A3, SLC4A7, SLC6A7, SLC7A14, SLC7A5, SLC7A7, SLCO3A1, SLCO5A1, SLFN5, SLITRK1, SLX4IP, SMAD3, SMAD6, SMAP1, SMCO1, SMIM26, SMIM3, SMIM8, SMLR1, SMPD3, SMURF2, SNN, SNRPN, SNTN, SNX18, SOCS1, SOD3, SORBS1, SORBS2, SORBS3, SOWAHB, SOX5, SPATA2, SPATA22, SPATA33, SPATC1L, SPECC1, SPINK2, SPOUT1, SPRED2, SPSB1, SPTBN1, SPTSSA, SRGN, SRL, SRPRA, SRSF10, SSPN, SSTR4, SSUH2, SSX2IP, ST3GAL6, ST6GAL1, ST8SIA1, STAB2, STAP2, STARD3NL, STK17A, STN1, STPG4, STT3B, STX18, STX2, SUGCT, SULT2B1, SUMF1, SUSD5, SUSD6, SVIL, SYNE3, SYNJ2, SYPL1, SYTL1, SYTL3, TACC1, TACC2, TACC3, TACSTD2, TAF1C, TANK, TARS1, TAX1BP3, TBC1D1, TBC1D4, TBL1XR1, TBXA2R, TC2N, TCIM, TDRD15, TDRD5, TECTB, TEDDM1, TEK, TENT5C, TEP1, TEX44, TFPI, TG, TGFBI, TGIF1, THBS2, THNSL2, TJP1, TJP2, TLCD1, TLE1, TLR10, TM4SF1, TM4SF4, TMC1, TMCC2, TMED5, TMEM11, TMEM120B, TMEM135, TMEM17, TMEM18, TMEM230, TMEM242, TMEM270, TMEM63B, TMEM72, TMEM94, TMIGD3, TMTC1, TNFRSF6B, TNFRSF8, TNFSF10, TNR, TNS1, TNS3, TOGARAM2, TP53INP2, TPM2, TPM4, TPRG1L, TRAK1, TRDMT1, TREH, TRIM5, TRIO, TRMT44, TRPA1, TSKU, TSPAN13, TSPAN18, TSPAN5, TSPAN9, TSPYL5, TTC28, TTC29, TTLL13, TTLL7, TTYH3, TUBB1, TUBB6, TXK, TXNL4A, UBA6, UBE2Q2, UBE3A, UCKL1, UGGT2, UGT2A3, UMPS, UNC5B, UPK3B, UQCRHL, URAD, USP18, UTS2B, UXS1, VAPA, VASH1, VASH2, VAT1L, VDAC1, VEGFC, VGLL2, VGLL4, VPS35L, VSIR, VSX1, VWDE, WASF3, WDR31, WDR5, WDR7, WDSUB1, WFDC1, WFIKKN2, WWOX, XAF1, XRCC3, XXYLT1, XYLT1, YTHDC2, ZBTB10, ZBTB16, ZBTB38, ZBTB5, ZC3H3, ZCCHC2, ZCCHC3, ZDHHC7, ZFAND3, ZFAND5, ZFAT, ZFHX3, ZFP30, ZFYVE28, ZHX2, ZMAT4, ZMIZ1, ZNF257, ZNF273, ZNF280D, ZNF326, ZNF329, ZNF334, ZNF423, ZNF429, ZNF443, ZNF446, ZNF468, ZNF486, ZNF488, ZNF496, ZNF506, ZNF532, ZNF543, ZNF596, ZNF600, ZNF697, ZNF732, ZNF736, ZNF77, ZNF808, ZNF813, ZNF837, ZNF845, ZNRF3, ZSCAN20, ZSCAN21, ZSWIM4

Column: NIHMS1794783-supplement-Supplementary_Data_6.xlsx-SMC_caQTLs-Unnamed_38
Genes (1180): ABCA4, ABCC1, ABHD2, ABR, ABRACL, ABTB1, ACADM, ACAT1, ACBD5, ACCS, ACKR3, ACOT11, ACOX3, ACP3, ACSF3, ACTG1, ACTL7B, ACTN4, ACTR5, ACTRT2, ADAM33, ADAMTS2, ADAMTS9, ADAMTSL4, ADAP1, ADAT1, ADCY1, ADCY3, ADCY5, ADGRD1, ADGRF5, ADGRL2, ADI1, ADORA2A, ADRA2C, ADRM1, AFF1, AGMAT, AGTRAP, AHCTF1, AHNAK2, AIFM2, AK4, AKAP12, AKAP13, AKNAD1, AKR1C3, AKR1E2, AKTIP, ALCAM, ALDH1B1, ALLC, AMOTL2, ANGPT2, ANK1, ANK3, ANKEF1, ANKRD2, ANKRD55, ANO1, ANO2, ANO4, ANO5, ANTXR1, ANTXR2, ANXA11, AOPEP, APBA2, APBB2, APMAP, APOA1, APOB, APOL3, APOL6, APOLD1, AQP1, ARFGAP3, ARFGEF1, ARGLU1, ARHGAP15, ARID1B, ARK2C, ARL4D, ARL8B, ARMC9, ARNT2, ARPC5, ARRDC2, ARSJ, ART5, ASAH2B, ASCC3, ASNSD1, ATOH8, ATOSB, ATP10D, ATP11A, ATP2B1, ATP5F1A, ATP5PO, ATP6V1E2, ATP8B4, AXL, B3GNT2, BACC1, BAG5, BASP1, BAZ2B, BCAP29, BCAS3, BCKDHB, BCL2L11, BCL2L14, BEGAIN, BEND6, BEST4, BHLHA9, BICD2, BIN1, BMP1, BRAT1, BRF2, BRI3, BRINP1, BTNL2, C10orf105, C11orf24, C11orf96, C19orf53, C1QTNF7, C22orf15, C2CD4B, C5orf63, C6orf141, C7orf33, CABLES1, CACNG5, CALD1, CALML6, CAMK1D, CAND2, CANT1, CAPG, CAPN2, CAPN9, CAPZA2, CAPZB, CARD11, CARMIL1, CARTPT, CASP8, CASQ2, CATSPERB, CC2D2A, CCDC110, CCDC174, CCDC190, CCDC30, CCDC32, CCDC6, CCDC71L, CCDC8, CCDC81, CCDC83, CCL24, CCN6, CCNT1, CCR1, CD163L1, CD248, CD36, CD9, CDC25A, CDC7, CDCA7L, CDH11, CDH17, CDH19, CDK10, CDK14, CDK2AP2, CDK5R1, CDSN, CEP112, CEP85, CES4A, CFD, CFDP1, CGNL1, CHAC2, CHEK1, CHI3L2, CHMP7, CHODL, CHPT1, CHRAC1, CHRNE, CHST11, CHST3, CIDEA, CIDEB, CIMIP6, CIZ1, CKAP4, CKB, CKMT2, CLDN20, CLEC16A, CLEC18A, CLK4, CLTA, CLTC, CMC2, CMKLR1, CMTM4, CNBD1, CNN2, CNOT8, CNTN5, COA1, COG6, COL14A1, COL24A1, COL4A1, COL4A2, COL4A3, COL6A2, COL6A3, COL8A1, COLQ, COMT, COTL1, COX11, COX14, COX20, CPE, CPNE2, CPNE5, CPQ, CPSF4L, CPT1A, CRCP, CRLF3, CRYAB, CSF1R, CSGALNACT1, CSNK2A3, CTPS1, CTSB, CTSH, CTSO, CUBN, CXCL12, CXCL13, CXCR6, CYB561, CYB5D2, CYB5R3, CYFIP1, CYP27C1, CYP4F11, CYP4V2, CYREN, CYTH1, DAAM1, DAAM2, DAB2IP, DAZAP2, DBX1, DCAF4, DCP2, DCTN6, DDO, DDR2, DDX60L, DELE1, DENND6A, DEPDC1, DGCR2, DGCR6L, DHRS3, DHRS4, DHX35, DIP2C, DLG5, DMAC1, DNAAF2, DNAH7, DNAJC18, DNM1L, DNMBP, DNTTIP2, DOCK10, DOCK9, DOK4, DPEP1, DRC8, DST, DTD1, DTX4, DYNC1LI1, DYNC2LI1, DYSF, EBNA1BP2, EBPL, ECHDC3, ECRG4, EDEM2, EDEM3, EDN1, EDN2, EEPD1, EFCAB13, EFEMP1, EGR2, EIF2AK4, ELMO1, ELOVL7, EMILIN3, EMP2, EMX1, ENPP2, ENPP5, ENPP6, EOGT, EOMES, EPHA2, ERAP1, ERGIC1, ERI1, ERICH1, ESPNL, ESRRB, ESS2, ETNPPL, ETV4, EXT1, EYA2, F3, FADS2, FADS3, FAM107B, FAM133B, FAM167A, FAM181A, FAM193B, FAM234A, FAM234B, FAM50B, FAM76B, FANCA, FAT1, FBH1, FBP2, FBXO27, FBXO32, FDFT1, FEZ2, FGF14, FGF20, FGF6, FGGY, FGL2, FHAD1, FHIP2A, FHL2, FILIP1, FLNB, FN3KRP, FNDC3B, FNDC7, FNDC9, FOXC1, FOXK1, FOXP1, FPR3, FRAS1, FRMD4A, FRY, FSCN1, FUCA1, FURIN, FZD5, GABRB3, GABRR1, GAD1, GALNT12, GALNT15, GALNT18, GALNT7, GALR1, GAPVD1, GARIN6, GAS7, GATB, GBA3, GBP1, GCAT, GFOD1, GFRA2, GJA4, GLI2, GLIS3, GLS, GM2A, GMEB2, GMPS, GNA12, GNAS, GNG12, GPBP1, GPR20, GPR63, GPSM1, GPX4, GRHL1, GRHPR, GRIK2, GRIK4, GRIN2A, GRIP1, GRIP2, GRXCR1, GSAP, GSDMA, GSDMD, GSDME, GSE1, GSTP1, GSTT2B, GTF2B, GUCA1B, GUCY1A1, GXYLT2, H1-2, H4C8, H6PD, HADHA, HASPIN, HDLBP, HEATR5A, HEPHL1, HERPUD1, HFM1, HHAT, HHLA2, HIF3A, HILPDA, HK2, HLA-A, HLA-B, HLA-C, HLA-DOA, HLA-DPA1, HLA-DQA1, HLA-DRB1, HLA-DRB5, HLA-E, HLA-F, HLCS, HNF4G, HNRNPA1L2, HNRNPH3, HOOK2, HOPX, HPSE2, HRH4, HS3ST3A1, HS3ST6, HSD17B13, HSD17B14, HSDL2, HSP90AA1, HSPA9, HSPB7, HTR1B, HTR1E, ICE1, ICOS, ID4, IER5L, IFFO2, IGHMBP2, IGSF5, IL34, IMMT, IMPA2, IMPG2, INF2, ING5, INHBB, INPP1, INPP4A, INPP5A, INSR, IPO5, IRF2BP2, IRX1, ITGA1, ITGA8, ITGBL1, ITIH4, ITPR1, JAK2, JMJD1C, KANK1, KASH5, KAZN, KBTBD2, KCNB1, KCNC4, KCNMA1, KCNS2, KCNS3, KDELR2, KDM4B, KIAA0513, KIAA0930, KIAA1671, KICS2, KIF20B, KIF25, KIF5B, KLF13, KLF15, KLF16, KLF9, KLHDC7B, KLHL29, KLHL38, KRT78, KRT80, KYAT3, LAMC2, LAPTM5, LARGE1, LARGE2, LATS2, LBH, LDB2, LDB3, LDHC, LDLRAP1, LGALS3, LGMN, LHX2, LIMS2, LITAF, LLGL1, LMNTD1, LRFN5, LRP2, LRPAP1, LRRC14B, LRRC27, LRRC37A, LRRC58, LRRC74B, LRRFIP1, LSM10, LTBP1, LTBP4, LY75, LYPD1, MAD2L1, MAEA, MAEL, MAFF, MAGI1, MAN1C1, MAP4K3, MAPK9, MC2R, MCOLN2, MCPH1, MDGA2, ME3, MED13L, MEF2D, MEIS3, METRNL, METTL27, MFAP2, MGAT1, MGAT5, MGMT, MGST2, MICAL2, MICB, MLF2, MMP16, MMP17, MN1, MOB2, MOCS1, MPP7, MPRIP, MRAP2, MRAS, MRGPRD, MRLN, MRPL35, MRPL41, MRPL51, MS4A4E, MSX2, MT1A, MT1X, MTBP, MTFR1, MTHFD2, MTHFR, MTPAP, MXRA7, MYBBP1A, MYL12A, MYMX, MYO1H, MYOF, MYSM1, N4BP2L1, NAA60, NAAA, NAALADL2, NAB1, NAV2, NAXD, NBPF3, NCAPG2, NCF2, NCK2, NCOR2, NDE1, NDUFS5, NDUFS6, NECTIN1, NEK4, NEURL3, NFATC1, NFIB, NFIC, NGF, NHLRC1, NHLRC3, NINJ1, NINJ2, NIPAL1, NIPAL3, NKAIN2, NLGN1, NLRP1, NMUR2, NOA1, NODAL, NOP56, NOPCHAP1, NOX3, NPAS3, NPTX1, NPY2R, NR2C1, NRAP, NRG1, NRP1, NSUN6, NT5C1B, NT5DC2, NT5M, NUDT5, NUDT7, NUP58, NUP88, NUP93, NXPH4, NYAP2, OAS2, OAT, OPALIN, OPN4, OR10D3, OR1D5, OR8B4, OR8D1, OSBPL6, OSGIN1, OSGIN2, OSTF1, OTUB2, OVCH1, OXTR, PALLD, PALM2AKAP2, PARD3B, PATE2, PAX8, PBRM1, PBX1, PC, PCBP3, PCDH18, PCSK1, PCYOX1L, PDE11A, PDE7B, PDGFA, PDGFRL, PDIA5, PDIA6, PDK4, PDLIM3, PDXK, PDZK1IP1, PDZRN3, PELI2, PER3, PGBD5, PGM2, PGM2L1, PGS1, PHLDB2, PHPT1, PHTF2, PI15, PIAS1, PIF1, PIGP, PIK3CG, PIK3R1, PIM1, PIMREG, PIWIL4, PKNOX2, PLA2G4F, PLA2G5, PLA2G6, PLA2R1, PLAAT3, PLAC9, PLAUR, PLB1, PLCB4, PLCE1, PLCXD3, PLD4, PLD6, PLEC, PLEK, PLEKHG6, PLEKHO2, PLIN3, PLN, PLOD2, PLPP7, PLXNA1, PLXNA2, PM20D1, PMP22, PNMA2, PNMA8A, PNMA8B, PNO1, PNPLA2, PNRC2, PODNL1, POPDC2, POSTN, POT1, PPA1, PPARGC1B, PPIF, PPP1R16B, PPP1R18, PPP4R2, PPP4R4, PPP6R3, PRDM11, PRDM5, PRKACB, PRKAG2, PRKCA, PRKCE, PROC, PRORP, PRPF18, PRPH2, PRR16, PRR18, PRRC2C, PRSS23, PRSS36, PSCA, PSD4, PSMB9, PSMC3, PSMG1, PSORS1C2, PSRC1, PTEN, PTGDR, PTGIS, PTK2, PTMA, PTPA, PTPN14, PTPRE, PTPRG, PTRHD1, PTTG1IP, PTX3, PUS1, PXDNL, PXYLP1, PYCARD, QPCT, QSOX1, QTRT1, R3HDM2, RAB31, RAB4A, RABEP1, RAI14, RALGDS, RAMP1, RAP1GAP, RAPGEF1, RASD2, RASGRP3, RBFOX1, RBM20, RDH14, RECQL5, RETREG1, REX1BD, RFX8, RGS12, RGS14, RGS5, RHEB, RHO, RHOB, RHOBTB2, RHOF, RIMBP2, RIN3, RLBP1, RNF150, RNF152, RNF223, RNF24, RNLS, ROBO3, ROBO4, ROPN1B, ROR1, RPA3, RPE65, RPGRIP1, RPL26L1, RPRD1A, RPRML, RPS16, RPS6KC1, RPS6KL1, RPTN, RRAS2, RSU1, RTN4, RTN4R, RUFY4, RYBP, RYR1, S100A14, SACK1B, SALL1, SAMD4A, SASH1, SAV1, SBF2, SCARA5, SCARB2, SCARF2, SCMH1, SCN4A, SCP2, SCRN2, SDC1, SDK1, SDK2, SEC22A, SEMA6D, SENP6, SERPINB8, SERPINB9, SERPINF1, SESTD1, SETD9, SFTPD, SGCD, SGCZ, SGSM1, SH2D6, SH3BGR, SH3BP5, SHB, SHF, SHOX2, SHPRH, SIM2, SIPA1L1, SIRT1, SIVA1, SIX2, SKI, SLA, SLC12A4, SLC15A4, SLC16A9, SLC19A1, SLC1A7, SLC20A2, SLC22A11, SLC22A31, SLC25A24, SLC25A26, SLC29A3, SLC2A11, SLC2A8, SLC30A1, SLC35F2, SLC36A3, SLC36A4, SLC41A2, SLC43A2, SLC45A3, SLC4A7, SLC6A7, SLC7A14, SLC7A5, SLC7A7, SLCO3A1, SLCO5A1, SLFN5, SLITRK1, SLX4IP, SMAD3, SMAD6, SMAP1, SMCO1, SMIM26, SMIM3, SMIM8, SMLR1, SMPD3, SMURF2, SNN, SNRPN, SNTN, SNX18, SOCS1, SOD3, SORBS1, SORBS2, SORBS3, SOWAHB, SOX5, SPATA2, SPATA22, SPATA33, SPATC1L, SPECC1, SPINK2, SPOUT1, SPRED2, SPSB1, SPTBN1, SPTSSA, SRGN, SRL, SRPRA, SRSF10, SSPN, SSTR4, SSUH2, SSX2IP, ST3GAL6, ST6GAL1, ST8SIA1, STAB2, STAP2, STARD3NL, STK17A, STN1, STPG4, STT3B, STX18, STX2, SUGCT, SULT2B1, SUMF1, SUSD5, SUSD6, SVIL, SYNE3, SYNJ2, SYPL1, SYTL1, SYTL3, TACC1, TACC2, TACC3, TACSTD2, TAF1C, TANK, TARS1, TAX1BP3, TBC1D1, TBC1D4, TBC1D7, TBL1XR1, TBXA2R, TC2N, TCIM, TDRD15, TDRD5, TECTB, TEDDM1, TEK, TENT5C, TEP1, TEX44, TFPI, TG, TGFBI, TGIF1, THBS2, THNSL2, TJP1, TJP2, TLCD1, TLE1, TLR10, TM4SF1, TM4SF4, TMC1, TMCC2, TMED5, TMEM11, TMEM120B, TMEM135, TMEM17, TMEM18, TMEM230, TMEM242, TMEM270, TMEM63B, TMEM72, TMEM94, TMIGD3, TMTC1, TNFRSF6B, TNFRSF8, TNFSF10, TNR, TNS1, TNS3, TOGARAM2, TP53INP2, TPM2, TPM4, TPRG1L, TRAK1, TRDMT1, TREH, TRIM5, TRIO, TRMT44, TRPA1, TSKU, TSPAN13, TSPAN18, TSPAN5, TSPAN9, TSPYL5, TTC28, TTC29, TTLL13, TTLL7, TTYH3, TUBB1, TUBB6, TXK, TXNL4A, UBA6, UBE2Q2, UBE3A, UCKL1, UGGT2, UGT2A3, UMPS, UNC5B, UPK3B, UQCRHL, URAD, USP18, UTS2B, UXS1, VAPA, VASH1, VASH2, VAT1L, VDAC1, VEGFC, VGLL2, VGLL4, VPS35L, VSIR, VSX1, VWDE, WASF3, WDR31, WDR5, WDR7, WDSUB1, WFDC1, WFIKKN2, WWOX, XAF1, XRCC3, XXYLT1, XYLT1, YTHDC2, ZBTB10, ZBTB16, ZBTB38, ZBTB5, ZC3H3, ZCCHC2, ZCCHC3, ZDHHC7, ZFAND3, ZFAND5, ZFAT, ZFHX3, ZFP30, ZFYVE28, ZHX2, ZMAT4, ZMIZ1, ZNF117, ZNF257, ZNF273, ZNF280D, ZNF326, ZNF329, ZNF334, ZNF423, ZNF429, ZNF443, ZNF446, ZNF468, ZNF486, ZNF488, ZNF496, ZNF506, ZNF532, ZNF543, ZNF596, ZNF600, ZNF697, ZNF732, ZNF736, ZNF77, ZNF808, ZNF813, ZNF837, ZNF845, ZNRF3, ZSCAN20, ZSCAN21, ZSWIM4
